Gene lists read by software from the paper's tables and supplementary files (Rummagene). Names were converted to human gene symbols, whatever the organism studied; row order is not kept.

Genes (9): ALOX15, KRT6B, NOTCH2, RUFY3, SETDB1, SLC3A2, VIM, XRCC5, ZFP36
Column: fnagi-15-1168840.nxml--Gene
Caption: on LASSO regression analysis for further analysis. We performed weight analysis on representative genes (**Table 3**)  List of weight genesRUFY3SETDB1XRCC5SLC3A2ZFP36VIMNOTCH2KRT6BALOX15

Paper: PMC10172508
